Paper: PMC12449348
Gene lists read by software from the paper's tables and supplementary files (Rummagene). Names were converted to human gene symbols, whatever the organism studied; row order is not kept.

Column: 210_2025_Article_4135.nxml-Table_1-Gene
Genes (50): SYNGR1, SYT2, SLC12A5, SHISA7, GRIN1, LYNX1, LGI3, TMEM240, SCN2A, SST, L1CAM, DPP10, GABRB2, CNTNAP2, FXYD7, FGF12, SYNPR, NRN1, SLC6A7, GABRG2, SYT1, OLFM3, SCN2B, SYNGAP1, GRM2, NEGR1, SH3GL3, LY6H, FAM162B, CABP1, SYNGR3, SV2B, CACNG8, PHF24, HAPLN2, LY6E, SYP, SCN1A, GABRA1, OPALIN, RPH3A, CAMKV, PACSIN1, GABRD, CARTPT, PRRT2, GJB6, CACNA2D3, GABRA2, CPLX2

Column: 210_2025_Article_4135.nxml-Table_1-Gene_name
Genes (44): GABRB2, SH3GL3, CACNG8, OLFM3, LY6E, FAM162B, GJB6, PRRT2, CABP1, GRM2, OPALIN, GRIN1, CARTPT, CNTNAP2, SHISA7, SYP, LGI3, GABRA2, FGF12, NRN1, SYT2, SST, GABRG2, GABRD, SYNPR, LY6H, TMEM240, SYNGAP1, GABRA1, DPP10, SYNGR3, CACNA2D3, CPLX2, SV2B, SYT1, LYNX1, NEGR1, SCN2B, PHF24, SYNGR1, FXYD7, PACSIN1, CAMKV, HAPLN2

Column: 210_2025_Article_4135.nxml-Table_2-Gene
Genes (67): PKIA, LETMD1, RAB11FIP2, MYO1D, ISCA2, ACVR2A, GRIP1, CACNA2D1, PITPNM3, HECW1, STXBP5L, CAMK4, ELAVL4, ELAVL2, FAHD2A, GPM6B, LRP1B, SCN1A, PTPRD, GSK3B, SATB1, RHOQ, GPD1L, CSNK1G2, GRIN2A, CD99L2, CNTN4, S1PR1, PPTC7, SAMD12, ASTN1, MARK2, GABRB2, TPD52, TBR1, SLC12A6, KCNA1, ZBTB16, CACNA1C, TRIM32, CACNB4, RAB3B, ATP6V1C1, SHANK2, LRRC8B, REPS2, KIF3A, SPOCK1, SATB2, SH3PXD2A, UQCR11, SGIP1, CD47, AAK1, XKR4, SCG2, MAP3K10, RAPGEF2, NGEF, HOOK1, HECW2, NFASC, KRAS, RAPGEF4, GABRA1, DYNC1I1, PAM

Column: 210_2025_Article_4135.nxml-Table_2-Target_gene
Genes (56): CD47, RAPGEF2, NFASC, CNTN4, CSNK1G2, STXBP5L, SGIP1, LRRC8B, TBR1, PPTC7, PKIA, CAMK4, DYNC1I1, GPM6B, KCNA1, SHANK2, PAM, ELAVL4, LETMD1, RAPGEF4, SAMD12, SATB2, MARK2, SPOCK1, GABRA1, UQCR11, TPD52, CACNB4, ELAVL2, MYO1D, TRIM32, NGEF, ISCA2, RHOQ, S1PR1, HECW1, LRP1B, PITPNM3, AAK1, ZBTB16, SATB1, GPD1L, CACNA2D1, SCG2, XKR4, PTPRD, GABRB2, REPS2, GSK3B, GRIP1, CD99L2, RAB3B, HOOK1, ASTN1, HECW2, KRAS

Column: 210_2025_Article_4135.nxml-Table_3-Gene
Genes (57): SCG2, SGIP1, STXBP5L, AAK1, CD47, CSNK1G2, XKR4, REPS2, SHANK2, HECW2, SATB2, GRIP1, MARK2, RAPGEF2, DYNC1I1, GABRB2, S1PR1, LRP1B, CAMK4, CD99L2, ASTN1, GABRA1, TBR1, PTPRD, HECW1, PAM, NFASC, UQCR11, ISCA2, PPTC7, RHOQ, NGEF, PKIA, GPD1L, RAPGEF4, LETMD1, SCN1A, PITPNM3, HOOK1, ELAVL4, SPOCK1, RAB3B, CACNA2D1, SAMD12, SATB1, KCNA1, CACNB4, TRIM32, GPM6B, MYO1D, ZBTB16, CNTN4, ELAVL2, LRRC8B, TPD52, GSK3B, KRAS

Column: 210_2025_Article_4135.nxml-Table_4-Gene
Genes (8): GABRA1, BCL2, PCNA, SCN1A, MMP9, MMP2, BAX, CCND1

Column: 210_2025_4135_MOESM1_ESM.xlsx-Supplementary_Table__2-Supplementary_Table_2_Primer_pairs
Genes (9): GABRA1, SCN1A, BAX, GAPDH, BCL2, PCNA, CCND1, MMP9, MMP2

Column: 210_2025_4135_MOESM1_ESM.xlsx-Supplementary_Table__4-Supplementary_Table_4_The_target_mRNAs_of_the_hsa-miR-155-5p
Genes (548): ZFP36L2, BAIAP2L1, HNRNPA3, MEF2A, MAP3K7, ELK3, PALD1, RGP1, C15orf61, RORA, BRWD3, MEX3B, WDR41, PLD5, SLC12A6, FZD5, RAPGEF2, IAPP, HMGCS1, ACVR2A, ST8SIA2, JARID2, NFASC, TCF7L2, LCA5, ADAM10, DYNC1I1, ATAD2B, SEMA5A, KLHL27, ENTPD7, CNIH1, NFAT5, RDX, MEIS1, ZNF652, CLCC1, BAG5, BNC2, ARRB2, SOCS6, SYT10, SGK3, HELZ, SATB2, CREB1, PDSS2, TCHP, XRN1, WNK3, ASTN1, TBR1, TMEM250, VCF1, GATAD2B, SMARCA4, RSPO2, CHD8, RTKN2, DET1, DMTF1, GMCL1, CACUL1, SHH, SKI, PATJ, KRAS, USP9X, RAB30, UPP2, GAB3, HOOK1, CYB561D1, ZBTB16, PHC2, XKR4, NFIA, MYLK, HECW2, IKBKE, TRPS1, TBX20, CA13, TLE4, HYCC1, PSMG1, GPR137B, NGEF, CD274, KIF6, BRD1, PKIA, SLC35F5, DHX40, SYVN1, PALLD, KSR1, PRKD1, ZNF518B, CBFA2T2, CNTN4, IRF2BP2, PSKH1, TFDP2, LZIC, TLCD5, ELAVL2, PPIL2, CHD7, DOCK11, PIK3R1, SIM2, AGO3, NFIB, OSBPL2, SEC61A2, SALL1, TRIM23, G3BP1, TCIM, RNF111, S100PBP, SP3, LNX2, PDE12, PIK3CA, VTI1A, INSIG2, UQCR11, TADA2B, RAB11FIP2, ELF4, SATB1, XIAP, OLFML3, SMUG1, TAB2, S1PR1, ARID4A, CDC42EP1, WWC1, EHF, AGFG1, RNF149, ZNF248, RNF123, CLCN5, FBXL17, KCNA1, ETV1, RLIM, CSF1R, RPS6KA3, FXR1, EPC2, FGF2, NKX3-1, SETD7, TOMM20, SOCS5, CAB39, ELL2, OTULINL, PITPNM3, ZBTB18, GPD1L, STRN3, FOS, MORC3, MBTD1, UBTD2, CREBRF, DHFR, TOMM34, RICTOR, CPEB4, BCLAF3, ZNF618, CYP7B1, KBTBD2, MSH6, IL6ST, FBXO30, CTTNBP2NL, NUFIP2, CTDSPL2, ELOC, BLTP3B, PEA15, RELA, PTPRD, PLCE1, CHD9, SLA, ETNK2, PPTC7, SMAD5, KPNA4, HHIP, PTAR1, AICDA, SESN3, CDX1, ZPLD1, PKN2, RPTOR, H3-3A, FBXO33, PELI1, BCL10, BCORL1, YWHAZ, DUSP7, PTPRJ, TGFBR2, PDS5A, RHEB, GATA3, ECT2L, ISCA2, CNGB3, SOS1, ZSWIM6, HERC4, CDC73, MARK2, BSDC1, ETS1, ACVR1, N4BP1, CDC37, RELCH, ZNRF3, PROX1, SUFU, RAP1B, WEE1, TP53INP1, CARHSP1, FAM135A, UBQLN2, IL17RB, GRIP1, INKA2, KCTD7, LRRC59, MYO10, CBFB, RPS6KA5, LRRC8B, SLC2A12, PLAG1, BCAT1, TCF4, HCFC2, SMIM13, TBCK, MAFB, BACH1, NR1H3, TSSK1B, CASD1, PRKAR1A, MSI2, TENM3, CBL, SWSAP1, PIAS1, MYO1D, ZNF644, FBXO11, GABRB2, VEZF1, EEF2, MTREX, SLC33A1, ATP6V1C1, G2E3, UBR1, RAPH1, SEPTIN11, KPNA1, CACNB4, CSF2RB, LSM14A, VMA21, ABHD2, PARD3B, EXOSC7, CD99L2, HIF1A, SHOX, METTL21A, PANK1, MYBL1, NAA50, RSRC2, SGIP1, SMS, NUP43, CSRNP2, MIDN, HBP1, UBN2, NDFIP1, PRMT9, SPOCK1, TSHZ3, CACNA1C, FLT1, SOX1, NAV3, CEP41, FAM204A, SPRED1, GOLGA3, RPS6KB1, CTLA4, VPS13B, SMARCAD1, MPEG1, TRMT1L, EMP2, C8orf44-SGK3, RAB5C, STON1, ANKRD6, DNAJB1, SACK1D, BTBD3, ERN1, SMNDC1, LETMD1, YWHAE, EMSY, PURB, THAP6, VTI1B, QKI, CHAF1A, SMAD1, USP48, STARD8, NFIX, CEBPB, ZIC3, ACTA1, COL21A1, TCF12, KDM7A, SLC35E2B, TNIK, KDM3A, MYPN, ZC2HC1C, ZNF385D, FAHD2A, SHANK2, ARVCF, TERF1, VAV3, SMURF2, ZNF236, NR3C2, ALG6, LCORL, FYRD1, FOXO3, TM6SF1, TPD52, PODN, SPIN1, FUBP1, RREB1, TM9SF3, JADE1, ZNF703, TRIM32, MYLK4, EIF5B, PDE7A, TMEM200C, OTUB2, RCOR1, TSPAN14, FUT9, TAOK1, EN2, BDNF, HECW1, MGP, KANSL1, NFYA, LCOR, FGF7, SIRT1, ARID2, ICOSLG, MMP16, RAPGEF4, SEC14L5, CAMK4, FGF9, MID2, FBXO22, SAMD12, FOXP1, SOX10, C9orf78, NPHP3, NMT2, ATP6V1G1, COLGALT1, CD47, MBNL3, RBAK, USP8, EPAS1, MYB, DCUN1D3, DCP2, SH3PXD2A, SPTY2D1, EEFSEC, MIER3, CSNK1A1, NR2F2, SPIN3, KDM5B, WNK1, KCTD3, FTO, ZDHHC20, ETV3, LRP1B, AHCYL2, TRIM44, SCML2, SMAD2, CSNK1G2, HS3ST3A1, PLEKHG3, HIVEP2, TMEM202, PDE9A, MFAP3, PEG3, ACVR2B, SMTNL1, SCG2, FOXK1, GPM6B, GABRA1, USP14, EBF1, ACTL7A, SPI1, ENTPD5, TAPT1, NUDT4, PTPN4, BPIFB2, ANTXR2, WBP1L, SERTAD2, APC, HAUS6, ZMYND11, NOVA1, ZBTB38, CACNA2D1, SOCS1, EBF3, E2F2, RBMS3, SOX11, DOK6, PAXBP1, RFX3, ITK, ZMYM2, NSA2, KLHL8, ARL5B, F13A1, GRSF1, KDM2A, TBC1D15, ATXN1L, VPS53, SRCAP, NRG3, ELAVL4, C3orf18, CARD11, ZC3H12B, PAM, SPTSSA, DUSP14, TMEM33, RAB3B, GRIN2A, SEPHS1, SCN1A, ZFP3, CLDN1, REPS2, ABCB11, PPP1R3A, KIF26B, FAM168A, GDF6, TRAF3, KLF3, EPHA3, CEP83, MAP3K10, GSK3B, PCSK9, SAP30L, ULK2, AAK1, DNAJB7, IL6R, BRWD1, TIA1, AGO4, EHD1, STXBP5L, FOSL2, UST, PICALM, RHOQ, MBD5, LRRC40, ANKFY1, RCN2, C6orf89, ZBTB39, PDE3A, CKAP5, MAP3K20, LRP12, G3BP2, INPP5D, COPS3, GNAS, KIF3A
